Paper: PMC13711056
Source: Rummagene, which extracts columns of genes from supplementary tables. Genes are given as human symbols even where the study used another organism, and not in the table's order.

Column: v1.xml-Table_2-Setting
Genes (29): ERCC2, SMAD4, ATM, ABCC2, RAB5A, RB1, CAV1, CCNB1, ABCG2, NRG1, PTEN, PIK3CA, NFE2L2, APOBEC3A, ESR1, MTOR, KRAS, ABCB1, ERCC4, SNX10, TACC3, KEAP1, GNAS, ERBB3, ABCC1, SLFN11, WEE1, ABCC4, PLK1

Column: v1.xml-Table_4-Target
Genes (9): MUC1, TACSTD2, CD276, VTCN1, SLC39A6, FN1, TF, ERBB2, ERBB3
